Paper: PMC10256144
Gene lists read by software from the paper's tables and supplementary files (Rummagene). Names were converted to human gene symbols, whatever the organism studied; row order is not kept.

Column: pone.0286995.s002.xlsx-Primer-gene_symbol
Caption: USA using regression mode for Cq determination. Information about selected primers is shown in **S1 Table**  Characterization of primers used in quantitative real-time PCR.(XLSX)  Click here for additional data file
Genes (12): FFAR2 GPR84 GPX1 NCF1 NR3C1 RAC2 RELA RPS9 SOD2 TLR4 UCHL5 UXT

Column: pone.0286995.pdf-3-Unnamed_0
Genes (10): FFAR2 GPR84 GPX1 NCF1 NFKBIA NR3C1 RAC2 RELA SOD2 TLR4

Column: pone.0286995.s005.xlsx-S4_Tab-gene_of_interest
Caption: blood leukocytes of cows remained unaffected by the treatments (GLY, CFP) during early gestation (**S4 Table**)  Influence of glyphosate residues and different concentrate feed proportions in diets fed for 16 weeks in mid- and late-lactation and during early gestation on leukocyte gene expression in dams after parturition.(XLSX)  Click here for additional data file
Genes (9): FFAR2 GPR84 GPX1 NCF1 NR3C1 RAC2 RELA SOD2 TLR4
